Paper: PMC6496153
Gene lists read by software from the paper's tables and supplementary files (Rummagene). Names were converted to human gene symbols, whatever the organism studied; row order is not kept.

Column: AAC.02325-18-st002.xls-proteinGroups_txt-Unnamed_6
Caption: Supplemental file 2
Genes (1113): A2ML1, AAAS, AAK1, ABCA1, ABCD3, ABL1, ABL2, ABLIM3, ACAA1, ACAD11, ACADS, ACADVL, ACIN1, ACLY, ACO2, ACOT9, ACOX3, ACSL3, ACTN1, ACTN2, ACTN4, ACVR1, ACVR1B, ACVR2A, ADAM17, ADAR, ADCK1, AGK, AGL, AGPS, AHCY, AHNAK, AIFM1, ALB, ALDH18A1, ALDH2, ALDH9A1, ALDOA, ALOX12B, ALOXE3, ALYREF, ANXA1, ANXA11, ANXA5, ANXA6, ANXA7, AP2A1, AP3B1, APOB, APOD, APRT, ARF4, ARG1, ARHGAP1, ARHGAP29, ARHGEF11, ARHGEF2, ARL1, ARL6IP4, ASAH1, ASPH, ATAD3A, ATAD3B, ATL3, ATM, ATP2A2, ATP5F1A, ATP5F1B, ATP5F1C, ATP5PB, ATP5PD, ATP5PO, ATP6V1A, AURKA, AURKB, AZGP1, AZI2, B2M, BAG2, BAG3, BCLAF1, BLMH, BMP2K, BMPR1A, BMPR2, BTF3, C1QBP, C2CD5, C3, CAB39, CABLES1, CALD1, CALML3, CALML5, CALR, CALU, CAMK2B, CAMK2D, CAMK2G, CAND1, CANX, CAP1, CAPN1, CAPN2, CAPNS2, CAPRIN1, CAPZA1, CAPZB, CARD19, CASP14, CAT, CAV1, CAVIN1, CAVIN3, CCAR2, CCDC158, CCDC175, CCNB1, CCNH, CCNK, CCNT1, CCT2, CCT3, CD44, CD63, CDC42, CDC42BPB, CDIPT, CDK1, CDK10, CDK12, CDK13, CDK16, CDK17, CDK2, CDK4, CDK5, CDK6, CDK7, CDK9, CDSN, CHCHD3, CHCHD6, CHD1, CHD3, CHMP4B, CHMP5, CHPF, CHTOP, CILK1, CKAP4, CLCN7, CLIC1, CLIC4, CLINT1, CLK3, CLK4, CLPSL2, CLTA, CLTB, CLTC, CLU, CMBL, CNN3, CNP, COG1, COG2, COG4, COG5, COG6, COG7, COG8, COL12A1, COL1A1, COL1A2, COL4A1, COL6A3, COL8A1, COMT, COPA, COPB1, CORO1C, COX4I1, COX5A, COX5B, CPA4, CPNE1, CPOX, CPSF1, CRNN, CROT, CRTAP, CRYAB, CSE1L, CSK, CSNK1D, CSNK1E, CSNK1G1, CSNK1G2, CSNK1G3, CSNK2A2, CSNK2B, CST6, CSTA, CSTB, CTNNA1, CTNND1, CTSA, CTSB, CTSC, CTSD, CTSH, CTTN, CYB5R1, CYB5R3, DAP3, DAPK3, DARS1, DBN1, DCAF7, DCD, DCK, DCTN2, DCXR, DDOST, DDR1, DDR2, DDX1, DDX17, DDX3X, DDX3Y, DDX46, DDX5, DECR1, DERL1, DERL2, DGAT1, DHCR24, DHCR7, DHRS7, DHX15, DHX9, DLAT, DLST, DMBT1, DMKN, DMPK, DNAJA2, DNAJC13, DOK6, DPP4, DRG1, DSC1, DSC3, DSG1, DSP, DYNC1H1, DYNC1I2, DYNC1LI1, DYNC1LI2, DYNC2H1, DYRK1A, ECH1, ECHS1, ECI1, ECI2, ECM1, EDC4, EEF1D, EEF1E1, EEF1G, EEF2, EGFR, EHD1, EHD2, EIF2AK2, EIF2AK4, EIF3A, EIF3B, EIF3E, EIF3F, EIF3G, EIF3I, EIF3L, EIF4A3, EIF4B, EIF4G1, EIF6, ELAVL1, EMD, ENG, ENO1, ENY2, EPG5, EPHA2, EPHA4, EPHA7, EPHB2, EPHB3, EPHB4, EPRS1, ERCC2, ERGIC1, ERH, ERLIN1, ERLIN2, ESYT1, ETFA, ETFB, EVPL, EWSR1, EXOC2, EXOC3, EXOC4, EXOC5, EXOC6B, EXOC7, FABP5, FARP1, FASN, FBL, FER, FES, FGFR1, FGG, FHL2, FIBP, FKBP10, FLAD1, FLG, FLG2, FLNA, FLNC, FLOT1, FLOT2, FN1, FN3KRP, FNDC3B, FOXF1, FSCN1, FTH1, FTL, FUBP3, FUS, FXR1, FYN, FYTTD1, G3BP2, GAK, GALNT2, GANAB, GAPDH, GAPVD1, GAR1, GBP6, GCN1, GDPD3, GGCT, GGH, GJA1, GLB1, GM2A, GNAI3, GNG12, GNL3, GOLGA2, GOLIM4, GOLT1B, GOT2, GPD2, GPX1, GPX8, GRN, GRPEL1, GSDMA, GSK3A, GSK3B, GSN, GSTK1, GSTM3, GSTP1, GTPBP4, H4C1, HACD3, HADHA, HADHB, HAL, HDGFL2, HEXB, HNRNPA0, HNRNPA2B1, HNRNPA3, HNRNPAB, HNRNPD, HNRNPDL, HNRNPF, HNRNPH1, HNRNPH2, HNRNPH3, HNRNPK, HNRNPL, HNRNPM, HNRNPR, HNRNPU, HNRNPUL1, HNRNPUL2, HRNR, HSD17B10, HSD17B12, HSD17B4, HSP90AA1, HSP90AB1, HSP90B1, HSPA2, HSPA5, HSPA8, HSPA9, HSPB1, HSPD1, IARS1, IGF1R, IGF2BP3, IGFBP5, IL36G, ILF2, ILF3, ILK, IMMT, INA, INSR, INTS2, IPO11, IPO5, IPO7, IPO8, IPO9, IQGAP1, IRAK3, IRAK4, ISOC2, ITPR1, ITPRID2, IVL, JAK1, JCHAIN, JUP, KANK2, KATNAL2, KDM2A, KHDRBS1, KHSRP, KIDINS220, KIF21A, KPLCE, KPNA2, KPNB1, KPRP, KRT1, KRT10, KRT13, KRT14, KRT16, KRT17, KRT18, KRT19, KRT2, KRT23, KRT25, KRT27, KRT28, KRT3, KRT31, KRT32, KRT33B, KRT4, KRT5, KRT6A, KRT6B, KRT71, KRT72, KRT74, KRT76, KRT77, KRT78, KRT79, KRT8, KRT80, KRT82, KRT84, KRT85, KRT9, KTN1, LAMB1, LAMP1, LAMP2, LASP1, LDHA, LDHB, LGALS1, LGALS3, LGALS3BP, LGALS7, LGALSL, LIMK1, LIMK2, LIMS1, LMF2, LMNA, LMNB2, LMO7, LNPEP, LOX, LPCAT3, LRP10, LRPPRC, LRRC59, LTF, LUC7L2, LUC7L3, LUZP1, LYN, LYZ, MAGED2, MAN1B1, MAP2K1, MAP2K2, MAP2K3, MAP2K4, MAP2K5, MAP2K6, MAP3K1, MAP3K11, MAP3K2, MAP3K20, MAP3K4, MAP3K7, MAP4, MAP4K2, MAP4K3, MAP4K4, MAP4K5, MAPK1, MAPK10, MAPK11, MAPK14, MAPK15, MAPK3, MAPK7, MAPK8, MAPK9, MARCKSL1, MARK2, MARK3, MARK4, MATR3, MBOAT7, MCCC2, MCU, MDH2, MED23, MELK, MEST, MGST1, MGST3, MINK1, MLF2, MLST8, MMP14, MNAT1, MON2, MRPL2, MRPL23, MRPL41, MRPL44, MRPL49, MRPS22, MRPS30, MRPS31, MT-CO2, MTAP, MTCH2, MTDH, MTOR, MTX2, MVP, MXRA7, MXRA8, MYADM, MYH10, MYH14, MYH9, MYL6, MYL9, MYLK, MYO1C, MYO6, MYOF, NAGLU, NAP1L1, NCCRP1, NCSTN, NDC1, NDUFA10, NDUFA5, NDUFA9, NDUFS1, NDUFS2, NDUFS3, NDUFV1, NDUFV2, NEK1, NEK9, NES, NLK, NME1, NME4, NONO, NOP53, NOP56, NPM1, NPRL2, NQO2, NUAK1, NUAK2, NUCLEOLIN, NUDT14, NUDT21, NUDT5, NUMA1, NUP107, NUP133, NUP153, NUP155, NUP160, NUP188, NUP205, NUP214, NUP35, NUP54, NUP58, NUP62, NUP85, NUP93, NUP98, OPA1, OSBPL3, OSBPL8, P3H1, P4HA1, P4HB, PABPC1, PAICS, PAK4, PALLD, PARP4, PARP9, PARVA, PARVB, PBXIP1, PCBP1, PCBP2, PCDH18, PCLO, PCYOX1, PDCD6, PDCD6IP, PDE10A, PDE5A, PDE6D, PDE8B, PDGFRA, PDGFRB, PDIA3, PDIA4, PDIA6, PDXK, PERP, PEX11B, PFKL, PFN1, PGAM5, PGD, PGRMC2, PHB1, PHB2, PHETA1, PI4K2A, PI4K2B, PI4KA, PIGR, PIK3C2A, PIK3C3, PIKFYVE, PIP, PIP4K2A, PIP4K2B, PIP4K2C, PIP5K1A, PIP5K1C, PKM, PKMYT1, PKP1, PLBD1, PLD3, PLEC, PLXNB2, PML, PNN, PNPLA6, POF1B, POLB, POLR2I, PON2, PPIA, PPIB, PPP1R12A, PPP2R1A, PPP4C, PPP4R2, PPP4R3A, PRDX1, PRDX2, PRDX3, PRDX4, PRDX5, PRDX6, PRH1, PRKAA1, PRKAA2, PRKAB1, PRKAB2, PRKACA, PRKACB, PRKACG, PRKAG1, PRKAG2, PRKCA, PRKCSH, PRKD1, PRKD2, PRKD3, PRKDC, PRKG1, PRMT1, PRP4K, PRPF40A, PRRC1, PRSS3, PSMA2, PSMA3, PSMA5, PSMA6, PSMA7, PSMB1, PSMB3, PSMB5, PSMB6, PSMB7, PSMC2, PSMC3, PSMC4, PSMC5, PSMC6, PSMD2, PTBP1, PTDSS1, PTGS1, PTK2, PTMA, PUF60, PURB, PXDN, RAB10, RAB14, RAB18, RAB3A, RAB3B, RAB3D, RAB5A, RAB7A, RACK1, RAI14, RAN, RARS1, RBM14, RBM25, RCN1, RCN2, RCN3, RER1, RFTN1, RHOG, RIOK2, RIPK2, RMDN3, RNASE7, RNF213, RNH1, RNPS1, RPL10A, RPL11, RPL12, RPL13, RPL14, RPL15, RPL17, RPL18, RPL18A, RPL19, RPL21, RPL22, RPL23, RPL23A, RPL24, RPL27, RPL27A, RPL28, RPL29, RPL3, RPL30, RPL34, RPL35, RPL35A, RPL36, RPL36AL, RPL38, RPL4, RPL6, RPL7, RPL7A, RPL8, RPLP1, RPLP2, RPN1, RPN2, RPS10, RPS11, RPS12, RPS13, RPS14, RPS15A, RPS16, RPS17, RPS18, RPS19, RPS2, RPS20, RPS23, RPS24, RPS25, RPS27, RPS27L, RPS28, RPS29, RPS3, RPS3A, RPS5, RPS6, RPS6KA1, RPS6KA2, RPS6KA3, RPS6KA6, RPS8, RPS9, RPSA, RRAS, RRAS2, RRBP1, RSU1, RTCB, RTN4, RTRAF, RUVBL1, RUVBL2, S100A10, S100A14, S100A16, S100A6, S100A8, S100A9, SACK1G, SAMM50, SAP18, SARM1, SART3, SBSN, SCARB2, SCP2, SCRIB, SDCBP, SDF4, SDR9C7, SEC16A, SEC22B, SEC23A, SEC61B, SEC63, SELENOK, SELENOM, SEMG1, SERBP1, SERPINA12, SERPINB12, SERPINB2, SERPINB3, SERPINB4, SERPINB7, SERPINE1, SERPINE2, SERPINH1, SFN, SFPQ, SFXN1, SFXN3, SH3RF2, SHMT2, SIK2, SIK3, SLC16A3, SLC25A1, SLC25A24, SLC25A3, SLC25A5, SLC2A1, SLC35B2, SLC35F6, SLC39A7, SLC3A2, SLC4A7, SLC75A1, SLK, SMPD4, SNRPD1, SNRPD2, SNRPD3, SNRPE, SNRPF, SNX17, SNX9, SOAT1, SOD1, SPECC1, SPEG, SPNS1, SPRYD3, SPTAN1, SQOR, SQSTM1, SRC, SRP14, SRP68, SRPK1, SRPK2, SRPRB, SRRM2, SRSF1, SRSF10, SRSF2, SRSF3, SRSF4, SRSF5, SRSF6, SRSF7, SSR1, SSR3, SSR4, STAT1, STATH, STK10, STK11, STK16, STK24, STK25, STK3, STK4, STOM, STOML2, STRADA, STT3A, STX18, STXBP3, SUB1, SUN1, SUN2, SUPV3L1, SURF4, SYCP1, SYDE2, SYNCRIP, SYNE1, SYNE2, SYNM, SYPL1, TAF15, TAGLN, TAGLN2, TANK, TAOK1, TAOK2, TAOK3, TARDBP, TBCD, TBK1, TEC, TECR, TEK, TFG, TFRC, TGFBI, TGFBR1, TGFBR2, TGM1, TGM2, TGM3, TGM5, THBS1, THRAP3, TIA1, TIAL1, TIMM44, TK2, TKT, TLE5, TLN1, TMEM209, TMEM43, TMEM59, TMOD3, TMPO, TMTC1, TNFRSF10B, TNIK, TNK2, TNPO1, TNPO2, TNPO3, TOMM40, TOR1AIP1, TOR4A, TP53RK, TPI1, TPM3, TPM4, TPP1, TPRKB, TRA2A, TRA2B, TRIM27, TRIM28, TRIOBP, TRIP11, TRPA1, TSLIG3A, TSPO, TTC14, TTYH3, TUBA1B, TUBA4A, TUBAL3, TUBB, TUBB3, TUBB4A, TUBB4B, TUBB6, TUFM, TXLNA, TXN, TYRO3, U2AF1, U2AF2, UACA, UBAP2L, UBR4, UGDH, ULK3, UQCRC2, USP9X, UTRN, VAC14, VAPA, VAT1, VCL, VCP, VDAC1, VDAC2, VDAC3, VIM, VRK2, VTN, WASHC5, WDR44, WDR86, XPO1, XPO4, XPO5, XPO7, XPOT, YBX1, YES1, YIF1A, YWHAB, YWHAE, YWHAG, YWHAH, YWHAQ, YWHAZ, ZC3HAV1, ZFYVE27, ZG16B, ZNF326, ZNF512, ZRANB2, ZW10
